Paper: PMC8111095
Gene lists read by software from the paper's tables and supplementary files (Rummagene). Names were converted to human gene symbols, whatever the organism studied; row order is not kept.

Column: mmc1.xlsx-Sheet1-fromNode
Genes (80): OSTC, CASKIN2, S100A6, TGFBI, TMEM181, STAB1, VSIG4, STK40, SASH3, RRAS, CXCL16, APMAP, HLA-DOA, STAT3, PSRC1, BGN, HOXA5, MYL12B, SELPLG, FLNA, FERMT3, LAPTM5, LY96, ENHO, DHRS3, RNASE2, SERPINB6, TSC22D1, STEAP3, APLN, HSD17B11, HLA-DRB1, INPP1, LILRB4, CAPZB, OLFML3, AGTRAP, BMP7, CD276, C3AR1, ITPKC, PRR13, PMEPA1, SPI1, NPC2, SMAP2, NINJ1, ATF5, HK2, FUCA2, CAP1, TMEM119, RGS19, RNF144A, PFKM, PDHA1, PTGS1, COPZ2, SIPA1, PXYLP1, CEBPA, THRA, PTAFR, SLCO2B1, CPVL, RENBP, TPST1, PDIA3, SRGN, PLVAP, CYBA, PREX1, TNFRSF1B, CPM, OLR1, GYPC, POSTN, GLUD1, SHC1, ACY3

Column: mmc1.xlsx-Sheet1-toNode
Genes (83): THRA, FERMT3, VSIG4, TMEM248, PXYLP1, SERPINE2, CPM, LY96, INPP1, FLNA, ACY3, S100A6, PFKM, SELPLG, SMAP2, PDHA1, SRGN, STEAP3, C3AR1, APMAP, PTAFR, SASH3, SIPA1, OSTC, TMEM181, PTGS1, BMP7, LILRB4, APLN, PMEPA1, GYPC, CEBPA, CD163, POSTN, SPI1, LAPTM5, CASKIN2, FUCA2, RNF144A, CYBA, STAT3, HLA-DQA1, HLA-DQB2, DHRS3, COPZ2, GLUD1, MYL12B, TPST1, PREX1, RGS19, BGN, PDIA3, SLCO2B1, AGTRAP, STAB1, NINJ1, HOXA5, STK40, SHC1, SERPINB6, CPVL, HK2, ENHO, ATF5, HSD17B11, NPC2, HSPA5, RENBP, CAPZB, ITPKC, PRR13, HLA-DOA, TSC22D1, CD276, RRAS, PSRC1, OLFML3, RNASE2, CD44, OLR1, PLVAP, TMEM119, CAP1
